Paper: PMC6004315
Gene lists read by software from the paper's tables and supplementary files (Rummagene). Names were converted to human gene symbols, whatever the organism studied; row order is not kept.

Column: emss-76135.nxml--Gene_Affected; NIHMS76135-supplement-Supplementary___Appendix__online_only_material__etc__.docx-7-Table_S10_Pathogenic_and_likely_pathogenic_variants_with_clinical_phenotypes
Caption: in 47 patients, constituting 4.9% of the 967 samples sequenced to our target threshold (**Tables 2**)  Pathogenic and likely pathogenic variants identified by the NGS panelsCOL1A1COL3A1COL5A1COL5A2FBN1MYH11MYLKSLC2A10TGFBR1TGFBR2
Genes (10): COL1A1, MYLK, TGFBR2, MYH11, COL5A1, COL5A2, SLC2A10, COL3A1, FBN1, TGFBR1

Column: NIHMS76135-supplement-Supplementary___Appendix__online_only_material__etc__.docx-2-Table_S5_Variants_in_HGMD_reclassified_as_variants_of_unknown_significance_2
Caption: containing 493 primer pairs for SKI, TGFB2, SLC2A10, COL1A1, COL1A2, COL3A1, COL5A1 and COL5A2 (**Table S1 & S2**)
Genes (6): COL5A2, COL1A1, TGFBR1, MYLK, COL3A1, FBN1

Column: NIHMS76135-supplement-Supplementary___Appendix__online_only_material__etc__.docx-3-Table_S6_Key_protein_alterations_assigned_pathogenic_or_likely_pathogenic
Caption: containing 493 primer pairs for SKI, TGFB2, SLC2A10, COL1A1, COL1A2, COL3A1, COL5A1 and COL5A2 (**Table S1 & S2**)
Genes (14): COL5A1, ACTA2, TGFBR1, FBN1, COL1A1, MYLK, SMAD3, TGFBR2, COL1A2, SLC2A10, MYH11, COL3A1, COL5A2, TGFB2

Column: NIHMS76135-supplement-Supplementary___Appendix__online_only_material__etc__.docx-4-Table_S7_Summary_of_rare_variants_identified_by_gene
Caption: containing 493 primer pairs for SKI, TGFB2, SLC2A10, COL1A1, COL1A2, COL3A1, COL5A1 and COL5A2 (**Table S1 & S2**)
Genes (15): TGFB2, COL1A2, TGFBR2, COL1A1, COL5A2, MYH11, SMAD3, MYLK, COL3A1, TGFBR1, SLC2A10, ACTA2, SKI, COL5A1, FBN1

Column: NIHMS76135-supplement-Supplementary___Appendix__online_only_material__etc__.docx-5-Table_S8_Variants_of_Unknown_Significance_identified_by_the_NGS_panel; NIHMS76135-supplement-Supplementary___Appendix__online_only_material__etc__.docx-6-Table_S9_Variants_of_Unknown_Significance_with_clinical_phenotypes
Caption: containing 493 primer pairs for SKI, TGFB2, SLC2A10, COL1A1, COL1A2, COL3A1, COL5A1 and COL5A2 (**Table S1 & S2**)
Genes (12): TGFBR1, FBN1, SMAD3, TGFBR2, MYH11, COL3A1, TGFB2, COL1A1, SLC2A10, MYLK, SKI, ACTA2
